Paper: PMC10786641
Gene lists read by software from the paper's tables and supplementary files (Rummagene). Names were converted to human gene symbols, whatever the organism studied; row order is not kept.

Column: fimmu-14-1109122.nxml--Cytokines_from_Mφ
Caption: role for Mφs in DC, T-cell and neutrophil recruitment ( Figure 2D ) ( **Table 2**)  Cytokine-receptor interactionsCCL4CCL3CXCL2CXCL3CXCL8
Genes (5): CCL3, CCL4, CXCL2, CXCL3, CXCL8
